Paper: PMC10013916
Source: Rummagene, which extracts columns of genes from supplementary tables. Genes are given as human symbols even where the study used another organism, and not in the table's order.

Column: ppat.1011055.s012.xls-Samples_View_Report_for_Criss_B-Unnamed_5
Genes (148): C1S, APOM, COL1A2, CPN2, LCAT, KRT9, ORM1, DSP, C1RL, PROZ, HSPA5, A1BG, ITIH1, PON1, HPX, GPLD1, JCHAIN, KRT10, C4B, SERPINA10, FCGBP, MASP1, C6, C8G, IGFALS, THBS4, APOC1, CFI, LCP1, VCAM1, COLEC11, C4BPA, A2M, FBN1, CD44, SERPINA1, C9, F10, FCN3, APOF, C7, PGLYRP2, APOC4, ALB, SERPINF1, SPARCL1, FLNA, LUM, CNDP1, GC, DSG2, SERPING1, APOA1, APOE, KLKB1, PZP, ACTB, CD5L, C3, CRTAC1, SELL, LTBP1, KRT1, SERPINA3, F7, TTR, MBL2, MASP2, COMP, APCS, SELENOP, LBP, NCAM1, AHSG, F5, KRT2, APOL1, GPX3, TF, PROS1, C1R, CAMP, TNXB, APOA2, PON3, ITIH4, BTD, SPARC, ORM2, SERPINF2, SAA2-SAA4, CFH, C4BPB, VWF, AMBP, ECM1, APMAP, C5, C1QC, F12, VTN, PLG, C8B, THBS1, SAA1, PCYOX1, SPP2, APOC3, PPBP, APOA4, LDHB, F2, PI16, HBA1, HPR, GSN, CLU, TPM2, AFM, APOD, PROC, PLXDC2, CP, FN1, COL1A1, SERPIND1, APOB, HRG, ITIH2, RBP4, NRP1, PLTP, LPA, FGA, ITIH3, SERPINC1, CPN1, F9, C8A, LGALS3BP, FBLN1, LRP1, TAGLN, HGFAC, F13A1, HBB, KNG1, AGT
